Gene lists read by software from the paper's tables and supplementary files (Rummagene). Names were converted to human gene symbols, whatever the organism studied; row order is not kept.

Genes (42): AHSA1, AHSP, AIPL1, ANKRD13C, BAG1, BAG2, BAG3, BAG4, BAG5, BAG6, BBS10, BBS12, BBS4, BCAP31, BCS1L, C1GALT1C1, C1GALT1C1L, CALR, CANX, CCT2, CCT3, CCT4, CCT5, CCT6A, CCT6B, CCT7, CCT8, CCT8L2, CDC37, CDC37L1, CHCHD4, CHORDC1, CLGN, CLNS1A, CLPX, CLU, CNPY3, CRYAA, CRYAB, CYBC1, DNAAF4, DNAJA1
Column: 41598_2023_50640_MOESM1_ESM.docx-0-Folding
Caption: list of 428 core PN genes and compared expression changes across a panel of **1**  Supplementary Information

Genes (170): AFG2A, DNAJA2, DNAJA3, DNAJA4, DNAJB1, DNAJB11, DNAJB12, DNAJB13, DNAJB14, DNAJB2, DNAJB4, DNAJB5, DNAJB6, DNAJB7, DNAJB8, DNAJB9, DNAJC1, DNAJC10, DNAJC11, DNAJC12, DNAJC13, DNAJC14, DNAJC15, DNAJC16, DNAJC17, DNAJC18, DNAJC19, DNAJC2, DNAJC21, DNAJC22, DNAJC24, DNAJC25, DNAJC27, DNAJC28, DNAJC3, DNAJC30, DNAJC4, DNAJC5, DNAJC5B, DNAJC5G, DNAJC6, DNAJC7, DNAJC8, DNAJC9, DNLZ, ERP27, ERP29, ERP44, FKBP10, FKBP11, FKBP14, FKBP15, FKBP1A, FKBP1B, FKBP1C, FKBP2, FKBP3, FKBP4, FKBP5, FKBP6, FKBP7, FKBP8, FKBP9, FKBPL, FNIP2, GAK, GRPEL1, GRPEL2, HOPX, HSCB, HSP90AA1, HSP90AB1, HSP90B1, HSPA12A, HSPA12B, HSPA13, HSPA14, HSPA1A, HSPA1B, HSPA1L, HSPA2, HSPA4, HSPA4L, HSPA5, HSPA6, HSPA8, HSPA9, HSPB1, HSPB2, HSPB3, HSPB6, HSPB7, HSPB8, HSPB9, HSPBP1, HSPD1, HSPE1, HSPH1, HYOU1, LRP2BP, LRPAP1, MKKS, NAA10, NPM1, P4HB, PDCL, PDCL3, PDIA2, PDIA3, PDIA4, PDIA5, PDIA6, PDRG1, PEX19, PFDN1, PFDN2, PFDN4, PFDN5, PFDN6, PPIA, PPIAL4A, PPIAL4C, PPIAL4D, PPIAL4E, PPIAL4F, PPIAL4G, PPIAL4H, PPIB, PPIC, PPID, PPIE, PPIF, PPIG, PPIH, PPIL1, PPIL3, PPIL4, PPWD1, PTGES3, RCN3, SACS, SELENOF, SERPINH1, SGTA, SGTB, SIL1, SNCA, ST13, STIP1, TBCA, TBCC, TBCD, TCP1, TIMM10, TIMM13, TIMM44, TIMM8A, TIMM8B, TIMM9, TMEM126B, TMX3, TOMM34, TOR1A, TOR1B, TRAP1, TSACC, TSC1, TTC4, UNC45B, VBP1
Column: 41598_2023_50640_MOESM1_ESM.docx-1-Folding_continued
Caption: list of 428 core PN genes and compared expression changes across a panel of **1**  Supplementary Information

Genes (74): AMFR, CDC34, FBXO2, FBXO6, GET4, HUWE1, LRR1, LRRC41, LTN1, MARCHF6, PRKN, RBX1, RNF103, RNF126, RNF185, RNF5, RNFT1, RPS27A, SEL1L, SELENOS, STT3B, STUB1, SUGT1, SYVN1, TRAF2, TRAF3, TRIM11, TRIM13, UBA1, UBA52, UBE2A, UBE2B, UBE2C, UBE2D1, UBE2D2, UBE2D3, UBE2D4, UBE2E1, UBE2F, UBE2G1, UBE2G2, UBE2H, UBE2J1, UBE2J2, UBE2K, UBE2L3, UBE2L5, UBE2L6, UBE2M, UBE2N, UBE2NL, UBE2O, UBE2Q1, UBE2Q2, UBE2QL1, UBE2R2, UBE2S, UBE2U, UBE2V1, UBE2V2, UBE2W, UBE2Z, UBE3A, UBE3B, UBE3C, UBE3D, UBE4A, UBE4B, UBR1, UBR2, UBR3, UBR4, UBR5, UBR7
Column: 41598_2023_50640_MOESM1_ESM.docx-2-Ubiquitination
Caption: list of 428 core PN genes and compared expression changes across a panel of **1**  Supplementary Information

Genes (24): ATXN3, MINDY1, MINDY2, MINDY3, MINDY4, OTUB1, OTUB2, OTUD1, OTUD3, OTUD4, OTUD5, OTUD6A, OTUD6B, OTUD7A, UCHL1, UCHL3, UCHL5, USP14, USP19, USP25, USP26, USP4, USP9X, YOD1
Column: 41598_2023_50640_MOESM1_ESM.docx-3-Deubiquitination
Caption: list of 428 core PN genes and compared expression changes across a panel of **1**  Supplementary Information

Genes (55): ADRM1, ECPAS, NFE2L1, PAAF1, POMP, PSMA1, PSMA2, PSMA3, PSMA4, PSMA5, PSMA6, PSMA7, PSMA8, PSMB1, PSMB10, PSMB11, PSMB2, PSMB3, PSMB4, PSMB5, PSMB6, PSMB7, PSMB8, PSMB9, PSMC1, PSMC2, PSMC3, PSMC4, PSMC5, PSMC6, PSMD1, PSMD10, PSMD11, PSMD12, PSMD13, PSMD14, PSMD2, PSMD3, PSMD4, PSMD5, PSMD6, PSMD7, PSMD8, PSMD9, PSME1, PSME2, PSME3, PSME4, PSMF1, PSMG1, PSMG2, PSMG3, PSMG4, RAD23A, RAD23B
Column: 41598_2023_50640_MOESM1_ESM.docx-4-Degradation
Caption: list of 428 core PN genes and compared expression changes across a panel of **1**  Supplementary Information

Genes (6): SEM1, TPP2, UBQLN1, UBQLN2, UBQLN4, ZSWIM2
Column: 41598_2023_50640_MOESM1_ESM.docx-5-Degradation_continued
Caption: list of 428 core PN genes and compared expression changes across a panel of **1**  Supplementary Information

Genes (42): ATG10, ATG101, ATG12, ATG13, ATG14, ATG16L1, ATG16L2, ATG2A, ATG2B, ATG3, ATG4A, ATG4B, ATG4C, ATG4D, ATG5, ATG7, ATG9A, ATG9B, ATXN3L, BECN1, BECN2, GABARAP, GABARAPL1, GABARAPL2, HDAC6, LAMP2, MAP1LC3A, MAP1LC3B, MAP1LC3B2, MAP1LC3C, PIK3C2B, PIK3C3, PIK3CA, PIK3CB, PIK3R2, PIK3R4, SQSTM1, ULK1, VMP1, WDFY3, WDR45, WDR45B
Column: 41598_2023_50640_MOESM1_ESM.docx-6-Autophagy
Caption: list of 428 core PN genes and compared expression changes across a panel of **1**  Supplementary Information

Genes (44): ANKRD13C, ATG12, ATG14, ATG2B, ATG3, ATG4C, ATG5, ATXN3, BAG2, BAG4, BBS10, BBS12, C1GALT1C1, C1GALT1C1L, CCT6B, CDC37L1, CHORDC1, CLPX, DNAJA2, DNAJB14, DNAJB4, DNAJB9, DNAJC1, DNAJC10, DNAJC2, DNAJC21, DNAJC24, DNAJC25, DNAJC27, DNAJC28, DNAJC3, DNAJC7, FKBP14, FKBP5, FNIP2, GRPEL2, HSP90AA1, HSP90B1, HSPA13, HSPA14, HSPA4L, LTN1, MINDY2, MINDY3
Column: 41598_2023_50640_MOESM1_ESM.docx-8-Supplementary_Table_3_PN_gene_expression_changes_between_groups_Genes_with_lower_expression_in_Group_A_than_Group_B_in_both_metastatic_and_primary
Caption: list of 428 core PN genes and compared expression changes across a panel of **1**  Supplementary Information

Genes (44): AFG2A, MKKS, OTUD3, OTUD4, OTUD6B, PFDN4, PIK3C3, PIK3CA, PPIG, PPIL3, PPIL4, PPWD1, PSMA2, PSMA3, PSMA4, PSMA6, PSMC6, PSMD14, PSME4, RNFT1, SACS, SEL1L, SELENOF, SGTB, SUGT1, TMEM126B, TMX3, TPP2, UBE2B, UBE2D1, UBE2J1, UBE2V2, UBE2W, UBE3A, UBR1, UBR2, UBR3, UCHL5, USP14, USP25, USP9X, VBP1, WDFY3, YOD1
Column: 41598_2023_50640_MOESM1_ESM.docx-8-Supplementary_Table_3_PN_gene_expression_changes_between_groups_Genes_with_lower_expression_in_Group_A_than_Group_B_in_both_metastatic_and_primary_1
Caption: list of 428 core PN genes and compared expression changes across a panel of **1**  Supplementary Information

Genes (39): BBS4, CANX, CCT2, CCT4, DNAJA1, DNAJC13, DNAJC6, DNAJC9, ECPAS, HSPA12A, HSPD1, HSPH1, LAMP2, MARCHF6, NPM1, OTUD1, PDCL, PDIA6, PIK3CB, PPID, PSMD10, PSMD12, PSMD5, PSMD7, PTGES3, RAD23B, RNF103, STT3B, UBE2D3, UBE2E1, UBE2E3, UBE2K, UBE2Q2, UBE3C, UBE4A, UBQLN1, UBQLN2, UBR5, VMP1
Column: 41598_2023_50640_MOESM1_ESM.docx-9-Genes_with_lower_expression_in_Group_A_than_Group_B_in_primary_and_no_difference_in_metastatic
Caption: list of 428 core PN genes and compared expression changes across a panel of **1**  Supplementary Information

Genes (5): FKBP8, HSPB1, HSPBP1, SGTA, UBA52
Column: 41598_2023_50640_MOESM1_ESM.docx-10-Genes_with_higher_expression_in_Group_A_than_Group_B_in_both_metastatic_and_primary
Caption: list of 428 core PN genes and compared expression changes across a panel of **1**  Supplementary Information

Genes (29): ADRM1, ATG2A, ATG4D, ATG9A, BAG6, BCAP31, CNPY3, DNAJC30, DNAJC4, ERP29, GAK, OTUB1, P4HB, PSMD2, PSMD8, RAD23A, SIL1, SQSTM1, STIP1, STUB1, TBCD, TIMM13, TRAF2, TRAP1, TRIM11, UBE2L5, UBE2M, UBE2O, UBE2S
Column: 41598_2023_50640_MOESM1_ESM.docx-11-Genes_with_higher_expression_in_Group_A_than_Group_B_in_metastatic_and_no_difference_in_primary
Caption: list of 428 core PN genes and compared expression changes across a panel of **1**  Supplementary Information

Genes (10): ATG16L2, ATG4A, DNAAF4, DNAJB7, DNAJC19, LRP2BP, PFDN5, PRKN, PSMA8, UBE3D
Column: 41598_2023_50640_MOESM1_ESM.docx-12-Genes_with_lower_expression_in_Group_A_than_Group_B_in_metastatic_and_no_difference_in_primary
Caption: list of 428 core PN genes and compared expression changes across a panel of **1**  Supplementary Information

Genes (46): AHSA1, AHSP, AIPL1, AMFR, ATG10, ATG101, ATG13, ATG16L1, ATG4B, ATG7, ATG9B, ATXN3L, BAG1, BAG3, BAG5, BCS1L, BECN1, BECN2, CALR, CCT3, CCT5, CCT6A, CCT7, CCT8, CCT8L2, CDC34, CDC37, CHCHD4, CLGN, CLNS1A, CLU, CRYAA, CRYAB, CYBC1, DNAJA3, DNAJA4, DNAJB1, DNAJB11, DNAJB12, DNAJB13, DNAJB2, DNAJB5, DNAJB6, DNAJB8, DNAJC11, DNAJC12
Column: 41598_2023_50640_MOESM1_ESM.docx-13-Genes_with_no_difference_in_expression_between_Group_A_and_B_in_primary_or_metastatic
Caption: list of 428 core PN genes and compared expression changes across a panel of **1**  Supplementary Information

Genes (43): DNAJC14, DNAJC15, DNAJC16, DNAJC17, DNAJC18, DNAJC22, DNAJC5, DNAJC5B, DNAJC5G, DNAJC8, DNLZ, ERP27, ERP44, FBXO2, FBXO6, FKBP10, FKBP11, FKBP15, FKBP1A, FKBP1B, FKBP1C, FKBP2, FKBP4, FKBP6, FKBP7, FKBP9, FKBPL, GABARAP, GABARAPL1, GABARAPL2, GET4, GRPEL1, HDAC6, HOPX, HSCB, HSP90AB1, HSPA12B, HSPA1A, HSPA1B, HSPA1L, HSPA2, HSPA4, HSPA5
Column: 41598_2023_50640_MOESM1_ESM.docx-13-Genes_with_no_difference_in_expression_between_Group_A_and_B_in_primary_or_metastatic_1
Caption: list of 428 core PN genes and compared expression changes across a panel of **1**  Supplementary Information

Genes (47): HSPA6, HSPA8, HSPA9, HSPB2, HSPB3, HSPB6, HSPB7, HSPB8, HSPB9, HSPE1, HUWE1, HYOU1, LRPAP1, LRR1, LRRC41, MAP1LC3A, MAP1LC3B, MAP1LC3B2, MAP1LC3C, MINDY1, MINDY4, NAA10, NFE2L1, OTUB2, OTUD5, OTUD6A, OTUD7A, PAAF1, PDCL3, PDIA2, PDIA3, PDIA4, PDIA5, PDRG1, PEX19, PFDN1, PFDN2, PFDN6, PIK3C2B, PIK3R2, PIK3R4, POMP, PPIA, PPIAL4A, PPIAL4C, PPIAL4D, PPIAL4E
Column: 41598_2023_50640_MOESM1_ESM.docx-13-Genes_with_no_difference_in_expression_between_Group_A_and_B_in_primary_or_metastatic_2
Caption: list of 428 core PN genes and compared expression changes across a panel of **1**  Supplementary Information

Genes (48): PPIAL4F, PPIAL4G, PPIAL4H, PPIB, PPIC, PPIE, PPIF, PPIH, PPIL1, PSMA1, PSMA5, PSMA7, PSMB1, PSMB10, PSMB11, PSMB2, PSMB3, PSMB4, PSMB5, PSMB6, PSMB7, PSMB8, PSMB9, PSMC1, PSMC2, PSMC3, PSMC4, PSMC5, PSMD1, PSMD11, PSMD13, PSMD3, PSMD4, PSMD6, PSMD9, PSME1, PSME2, PSME3, PSMF1, PSMG1, PSMG2, PSMG3, PSMG4, RBX1, RCN3, RNF126, RNF185, RPS27A
Column: 41598_2023_50640_MOESM1_ESM.docx-13-Genes_with_no_difference_in_expression_between_Group_A_and_B_in_primary_or_metastatic_3
Caption: list of 428 core PN genes and compared expression changes across a panel of **1**  Supplementary Information

Genes (48): RNF5, SYVN1, TBCA, TBCC, TCP1, TIMM10, TIMM44, TIMM8A, TIMM8B, TIMM9, TOMM34, TOR1A, TOR1B, TRAF3, TRIM13, TSACC, TSC1, TTC4, UBA1, UBE2A, UBE2C, UBE2D2, UBE2D4, UBE2E2, UBE2F, UBE2G1, UBE2G2, UBE2H, UBE2J2, UBE2L3, UBE2L6, UBE2N, UBE2NL, UBE2Q1, UBE2QL1, UBE2R2, UBE2T, UBE2U, UBE2V1, UBE2Z, UBE3B, UBE4B, UBQLN4, UBR4, UBR7, UCHL1, UCHL3, ULK1
Column: 41598_2023_50640_MOESM1_ESM.docx-13-Genes_with_no_difference_in_expression_between_Group_A_and_B_in_primary_or_metastatic_4
Caption: list of 428 core PN genes and compared expression changes across a panel of **1**  Supplementary Information

Genes (7): UNC45B, USP19, USP26, USP4, WDR45, WDR45B, ZSWIM2
Column: 41598_2023_50640_MOESM1_ESM.docx-13-Genes_with_no_difference_in_expression_between_Group_A_and_B_in_primary_or_metastatic_5
Caption: list of 428 core PN genes and compared expression changes across a panel of **1**  Supplementary Information

Paper: PMC10761826
